Paper: PMC11863594
Gene lists read by software from the paper's tables and supplementary files (Rummagene). Names were converted to human gene symbols, whatever the organism studied; row order is not kept.

Column: 12882_2025_4018_MOESM1_ESM.pdf-27-L15
Genes (10): RPL32, RPL21, RPL26, RPL24, RPL28, RPL18, RPL22, RPL27, RPL29, RPL23
